Gene lists read by software from the paper's tables and supplementary files (Rummagene). Names were converted to human gene symbols, whatever the organism studied; row order is not kept.

Genes (23): MXRA8, NCKAP1, MYOF, FN1, AMOTL2, ADAM12, NQO1, MT2A, COL3A1, ITGB5, ACTA2, SLC17A8, ANXA2, FEZ1, THBS1, ACTN1, CCN2, AFAP1, LARP6, TGFBI, CTSL, PENK, PCOLCE
Column: v1.xml-Table_1-Unnamed_0

Genes (19): HLA-DMA, SELL, GBP4, ACSS1, ARHGDIB, HLA-DRA, CCND2, CHST13, GMFG, HLA-DRB3, GNA15, H1-10, HLA-DRB4, HLA-DPB1, CYTL1, MPO, ICAM3, LAPTM5, SYK
Column: v1.xml-Table_1-Unnamed_3

Genes (24): CCDC92, EMILIN1, ADAM12, THBS2, IGFBP7, COL5A1, GALNT1, CYP1B1, TRIB3, COMT, ALPK2, ACTA2, MVP, EFEMP2, ITGA5, TNS1, TSPO, MYOF, TGFBI, CAPN2, ANXA2, IAH1, CRIP2, CERCAM
Column: v1.xml-Table_2-Unnamed_0

Genes (22): SLC7A3, LEFTY1, APOE, TUBB2B, RAP1GAP2, AMT, HNRNPD, CD24, CDKN1C, PLCXD1, SINHCAF, FXYD6, ANKRD10, FOXA3, POU5F1B, CCND2, TRIM24, CHD7, TERF1, PABPN1, JARID2, CDH3
Column: v1.xml-Table_2-Unnamed_3

Genes (25): PCOLCE2, TTC3, HAPLN1, DACT1, FOSB, ETV7, SLC22A6, VCAM1, SORCS2, PASD1, VCAN, GALNT1, KCNH2, ANKH, HOXB7, P2RY6, LCTL, PDLIM5, FN1, SIAE, ABI3BP, HAS2, FOS, SMAD7, ALDH1B1
Column: v1.xml-Table_3-Unnamed_0

Genes (24): HSPB3, DPP4, ADM, WWOX, MASP1, CPZ, SVEP1, CTSC, OSR2, SFRP1, PTGFR, COL15A1, CAMK2N1, NIBAN1, PDPN, EMILIN2, ACKR3, TSEN54, PTGS1, MMP3, MME, IFIT1, CD69, TWIST2
Column: v1.xml-Table_3-Unnamed_3

Paper: PMC3389819
